Paper: PMC10543218
Gene lists read by software from the paper's tables and supplementary files (Rummagene). Names were converted to human gene symbols, whatever the organism studied; row order is not kept.

Column: media-5.xlsx-Supplementary_Table_5-Unnamed_2
Caption: lambda factor, showing no inflation and a slight deflation (lambda logistic regression=0.9709, lambda Cox regression=0.9**5**)  Supplementary Table 5 - Cox regression between variants previously associated with LID and time to development of LIDSummary statistics from the time to development of LID GWAS of variants previously associated with LID. Coordinates: chromosome:base pair; rs ID: variant rs number; gene: nearest gene; HR: hazard ratio; StdErr: standard error
Genes (19): RICTOR, RPS6KA2, DRD3, GRIN2A, COMT, DRD2, ADORA2A, HRAS, EIF4EBP2, OPRM1, GBA1, BDNF, ANKK1, LRRK2, RPS6KB1, HOMER1, FCHSD1, PRKCA, PRKN

Column: media-4.xlsx-Supplementary_Table_4-Unnamed_2
Caption: website (http://LiDpd.eurac.edu/) showed associations in the current GWAS, but we found no significant results (**Supplementary Tables 4**)  Supplementary Table 4- Logistic regression between variants previously associated with LID and LID riskSummary statistics from the LID risk GWAS of variants previously associated with LID. Coordinates: chromosome:base pair; rs ID: variant rs number; gene: nearest gene; OR: odds ratio; StdErr: standard error
Genes (21): EIF4EBP2, DRD3, HRAS, PRKCA, PRKN, RPS6KB1, ANKK1, MAOB, BDNF, GRIN2A, COMT, MAOA, ADORA2A, FCHSD1, GBA1, HOMER1, RICTOR, DRD2, RPS6KA2, OPRM1, LRRK2
